Paper: PMC6068089
Source: Rummagene, which extracts columns of genes from supplementary tables. Genes are given as human symbols even where the study used another organism, and not in the table's order.

Column: main.nxml--Primer
Caption: the control group which was set to 100%. The primer pairs were listed in **Table 1**  Primer sequences for real-time PCRBRCA1TNF-αIL-6NRF2HO-1NQO1GPX4GCLCGCLMSOD1SOD2GAPDH
Genes (10): GCLM, SOD2, GAPDH, HMOX1, BRCA1, GCLC, SOD1, NQO1, GPX4, IL6
